Paper: PMC6242959
Source: Rummagene, which extracts columns of genes from supplementary tables. Genes are given as human symbols even where the study used another organism, and not in the table's order.

Column: 41598_2018_Article_34718.nxml--Target
Genes (11): IL6, MMP3, COL1A1, SOX9, B2M, MMP9, ACAN, COL10A1, RUNX2, MMP13, COL2A1
